Source: Rummagene, which extracts columns of genes from supplementary tables. Genes are given as human symbols even where the study used another organism, and not in the table's order.

Genes (5): ATF3, HSPA5, DDIT3, CAVIN1, ATF4
Column: 42003_2020_994_MOESM3_ESM.xlsx-FIG_2C-Unnamed_9
Caption: request. The source data underlying plots shown in figures are provided in Supplementary Data **1**  Supplementary Data 1

Paper: PMC7253476
